Paper: PMC5516859
Gene lists read by software from the paper's tables and supplementary files (Rummagene). Names were converted to human gene symbols, whatever the organism studied; row order is not kept.

Column: npjsba201627-s2.xls-Supplementary_Table_S2-Unnamed_2
Caption: Click here for additional data file
Genes (68): AAK1, ABL1, ABL2, AKT2, ARAF, ATR, AXL, BCR, CAMK2D, CDK1, CDK16, CDK18, CDK2, CDK3, CDK4, CHEK1, CHEK2, DDR1, DMPK, DYRK3, EIF2AK2, FGR, GSK3B, HCK, IKBKE, IRAK3, JAK2, KIT, LCK, LRRK2, LYN, MAP3K20, MAP3K8, MAPK1, MAPK13, MAPK3, MAPK7, MAPKAPK3, MARK2, MARK3, MAST1, MAST2, MKNK2, NEK3, PAK1, PAK2, PBK, PIM2, PRKCB, PRKCD, PRKCQ, PTK2B, RAF1, RIPK2, RPS6KA3, RPS6KA5, SGK1, SIK3, STK40, SYK, TBK1, TESK2, TLK1, TRIB3, TRPM7, WEE1, WNK1, ZAP70

Column: npjsba201627-s2.xls-Supplementary_Table_S2-Unnamed_3
Caption: Click here for additional data file
Genes (181): AAK1, ABL1, ABL2, ADAM17, AFDN, AKT1S1, AKT2, ANAPC1, ANKLE2, ANKRD17, ARAF, ARHGDIA, ARHGEF1, ARHGEF2, ARID1A, ATRIP, ATRX, ATXN2L, BRD2, CASC3, CD2AP, CDC23, CDK1, CDK16, CEP55, CHAF1B, CHD4, CLIP1, CRKL, CRTC2, CTTNBP2NL, DAB2, DNMT1, EEF1G, EI24, EIF4B, EIF4ENIF1, EPB41L2, EPRS1, EPS15, ETS2, ETV6, EVL, FLNA, GAB2, GAPVD1, GATAD2B, GGA2, GIGYF2, GSK3B, GTSE1, HCLS1, HDLBP, HNRNPA1, HNRNPM, HNRNPU, IBTK, IFNGR1, IL16, INCENP, IQGAP1, IRF3, ITPR3, JAK2, JMJD1C, JUN, JUNB, KHSRP, LAT2, LBR, LCP1, LCP2, LIMA1, LRRFIP1, LRRK2, LUZP1, MAP3K1, MAP3K20, MAP3K3, MAP4, MAPK1, MAPK3, MAPK7, MARCKSL1, MARK2, MARK3, MEF2A, MICALL1, MINK1, MRTFA, MTA1, MYBBP1A, MYCN, NBN, NCAPD2, NCF2, NCOR2, NEDD1, NIFK, NOP56, NOTCH2, NPM1, NUCLEOLIN, NUMB, OGFR, OSBPL11, PABIR1, PAK1, PAK2, PDAP1, PDE4A, PHF2, PHKA2, PIK3AP1, PIK3C2A, PKP4, PLEC, POLA1, POLR1G, PPP1R12A, PPP1R9B, PRKCD, PRPF3, PRRC2A, PRRC2C, PTK2B, PTPN12, PTPN22, PTPRC, RAF1, RANBP2, RAPGEF2, RAVER1, RB1, RBL1, RBM14, RPL23A, RPLP2, RPS6KA3, RTN4, SCRIB, SF3B1, SMARCAD1, SNTA1, SNW1, SOS1, SP100, SPAG9, SPN, SQSTM1, SRRM2, STIM1, STMN1, SUGP1, SVIL, SYK, TBC1D4, TBK1, TCOF1, TERF2IP, THRAP3, TLN1, TMF1, TMPO, TNFAIP3, TOM1, TOP2B, TPD52, TPX2, TRIM28, TRPM7, UBE4B, UGDH, USP10, VIM, WIPF1, WIZ, WNK1, ZC3HC1, ZCCHC8, ZYX
